Paper: PMC4891738
Source: Rummagene, which extracts columns of genes from supplementary tables. Genes are given as human symbols even where the study used another organism, and not in the table's order.

Column: srep25954-s2.xls-Table_S10-Unnamed_9
Caption: Supplementary Information
Genes (18): ABCC6, ASTN2, BMP4, CASK, CREBBP, CUL3, CYP11A1, DMD, FBN1, GRM8, KDM4B, MECP2, NELFA, NFIA, NRXN1, PAFAH1B1, SHANK3, TWIST1

Column: srep25954.nxml--Candidate_Genes
Genes (7): CASK, CREBBP, DLGAP2, DMD, GRM8, KDM4B, PPP3CC
